Paper: PMC10185564 (part 3 of 6)
Source: Rummagene, which extracts columns of genes from supplementary tables. Genes are given as human symbols even where the study used another organism, and not in the table's order.

Column: 41467_2023_38140_MOESM5_ESM.xlsx-S20_TWASfemale_concordant_inSMR-ensemblID
Caption: see Supplementary Data 1 for details highlighted 107 placental genes (Fig. 2a; Supplementary Data **14**)  Supplementary Dataset 14-28
Genes (159): XPNPEP3, TNRC6B, LUC7L2, CISD2, CCDC134, VSIG2, ARPC3, EIF4EBP3, MANBA, TBC1D5, STAB1, MAEL, GLYCTK, MARS1, HINT2, FXR1, GFUS, HSPD1, ARHGAP27, EPN2, L3MBTL2, PHETA2, PBRM1, RNF111, FANCI, MARK3, RC3H1, MOB4, DNAJA3, GLTP, NT5DC2, PRDM4, ANKHD1, NRGN, EIF5, DDX28, NDUFS3, PPP2R3A, HIRIP3, USP38, C2CD3, PLCL2, C1orf216, ATP2A2, GIGYF2, RFTN2, LARGE2, ALPK3, PCCB, IRF3, PRKD3, CORO1A, RCBTB1, ATP5MK, TMBIM6, CCDC159, LY6D, ADAMTSL4, SFXN2, LTAP1, SEMA3F, TYW5, NAGA, ZMYM4, CCDC24, RFT1, COA8, RPL12, CORO1C, NEK4, NAPRT, MSL2, PRPF8, NMB, BTG1, UBE2D3, ARL6IP4, PSMG1, CTNNA1, UQCC5, TCF25, NUDT1, SNX8, POLG, CENPM, ORC2, FANCA, SLC43A2, CUL7, SPCS3, CTNND1, SUGP1, EIF4E2, EIF3B, PHF7, CDK10, CEBPZ, SPPL3, NSF, NOLC1, TEF, ARL17B, WDR55, TAOK1, UFSP1, TMTC1, TAC3, MGRN1, TMEM184A, TRIM8, CUEDC2, TRMT61A, COQ10B, MTRFR, RSRC2, MSANTD2, INO80E, SLC25A3, OSCP1, TMCO6, CREB3L4, SMARCA5, EFL1, MAD1L1, WBP1L, KLC1, PPP4C, SFMBT1, S100A16, MAPK3, PPP1R13B, PTK7, ANAPC7, AGFG2, HSPE1, RPS17, CD14, DIABLO, ESAM, UBE2D2, EEF1D, CLK1, TPM3, PPP2R5D, RABGAP1L, KANSL1, RAB6A, MAN2A1, CNNM2, GALNT10, ATG13, ACTR5, SEC11A, SF3B1, ZFYVE21, ATP5F1B, MFAP3, KIAA0319L, CRTC2

Column: 41467_2023_38140_MOESM5_ESM.xlsx-S20_TWASfemale_concordant_inSMR-ID
Caption: see Supplementary Data 1 for details highlighted 107 placental genes (Fig. 2a; Supplementary Data **14**)  Supplementary Dataset 14-28
Genes (159): GLYCTK, RNF111, CRTC2, SLC43A2, ALPK3, EPN2, PPP1R13B, PPP4C, CENPM, GALNT10, TMBIM6, EFL1, TRMT61A, ZFYVE21, MFAP3, SEC11A, NEK4, DDX28, KIAA0319L, MOB4, PHF7, CCDC24, TAC3, TPM3, L3MBTL2, CREB3L4, ARPC3, FANCI, RPL12, PRDM4, NDUFS3, CCDC159, XPNPEP3, CYP2D7, CORO1C, PHETA2, UQCC5, EIF4EBP3, LY6D, CDK10, RABGAP1L, PRKD3, SPPL3, TAOK1, HSPE1, CD14, KANSL1, RC3H1, EEF1D, UFSP1, RAB6A, NOLC1, LARGE2, TMCO6, ATG13, SLC25A3, S100A16, FANCA, VSIG2, SPCS3, SMARCA5, MARK3, GLTP, CEBPZ, PSMG1, NUDT1, NAPRT, ADAMTSL4, MANBA, ACTR5, PBRM1, MGRN1, SEMA3F, COQ10B, INO80E, AGFG2, WDR55, POLG, RFTN2, ARHGAP27, EIF3B, C2CD3, HIRIP3, TCF25, ATP5F1B, PTK7, ESAM, CNNM2, SF3B1, TNRC6B, OSCP1, MSANTD2, CORO1A, ANAPC7, HSPD1, ARL6IP4, PPP2R3A, TMEM184A, ZMYM4, KLC1, CLK1, SFXN2, PPP2R5D, RFT1, PCCB, PRPF8, LUC7L2, NT5DC2, EIF4E2, WBP1L, ORC2, ATP2A2, CTNNA1, UBE2D3, STAB1, UBE2D2, PLCL2, TBC1D5, MAPK3, RCBTB1, TRIM8, ATP5MK, NMB, CTNND1, DIABLO, TYW5, EIF5, COA8, CISD2, SUGP1, NRGN, SNX8, FXR1, ARL17B, BTG1, SFMBT1, USP38, RSRC2, HINT2, MSL2, MAN2A1, LTAP1, C1orf216, ANKHD1, MTRFR, GFUS, NAGA, GIGYF2, RPS17, TMTC1, CCDC134, TEF, DNAJA3, IRF3, MAEL, NSF, MAD1L1, CUEDC2, CUL7

Column: 41467_2023_38140_MOESM5_ESM.xlsx-S21_TWASmale_concordant_inSMR-ensemblID
Caption: see Supplementary Data 1 for details highlighted 107 placental genes (Fig. 2a; Supplementary Data **14**)  Supplementary Dataset 14-28
Genes (139): CLP1, NIF3L1, HARBI1, PRPF8, C2CD3, TWF2, NAA80, FAM53C, MANBA, MC1R, ETF1, ACP2, BZW1, XPNPEP3, ESAM, SNRNP35, SPG7, ARMC6, MARS1, IQCE, ECSIT, WBP2NL, ATP5F1B, MATR3, TMEM184A, CTNNA1, WDR6, MRPS18A, CRK, CIAO2B, RRP36, PMM1, TBC1D5, BAG5, KANSL1, PHF5A, C1orf216, BRD8, EIF5, ELOVL1, UFM1, SLC68A1, SNX8, TNFAIP2, NISCH, NDUFS3, BAP1, ADAMTSL4, VPS29, DESI1, CSDE1, GNL3, ANKRD44, HYI, WDR82, CDC27, POLR3H, GLYCTK, PCCB, TOB2, IQGAP1, MOB4, GPR135, POLR1C, TUBB3, MSI2, SFMBT1, ATP13A1, JRK, ZDHHC12, H3C13, PRMT1, MAU2, ARHGAP27, PRKD3, NT5C2, PPIL2, PTP4A1, RILP, ACO2, PPP1R13B, KDM4A, MFAP4, MAIP1, VPS9D1, DGCR8, RPL29, PTPRF, SF3B1, SREBF2, VSIG2, ELAC2, MRPS30, CDK10, OGFOD2, RILPL2, MSL2, PSMA4, TRMT61A, ARL6IP4, EPN2, CYP19A1, MAN2A1, CDC20, ACY1, HEATR5B, GATAD2A, TCF25, CKAP5, NEK4, CHMP1A, KIAA0319L, BAZ2A, ENSA, ATF4, SPIRE2, MPHOSPH9, ARFGAP2, SGSM2, RPS17, MAPKAPK3, MRM2, INO80E, ANKHD1, FANCA, RFXANK, LARP4, NT5DC2, SPATS2L, IFRD2, NSF, PBRM1, P2RX4, CYB561D2, NDUFA13, POLDIP3, FES, CORO1A, C10orf95

Column: 41467_2023_38140_MOESM5_ESM.xlsx-S21_TWASmale_concordant_inSMR-ID
Caption: see Supplementary Data 1 for details highlighted 107 placental genes (Fig. 2a; Supplementary Data **14**)  Supplementary Dataset 14-28
Genes (137): SFMBT1, CTNNA1, KDM4A, ARL6IP4, TNFAIP2, RPL29, MSL2, NDUFS3, KANSL1, ACY1, SPIRE2, PRPF8, MAU2, PMM1, EIF5, VPS29, XPNPEP3, FES, MSI2, GATAD2A, BAZ2A, FANCA, CRK, ELAC2, SNX8, KIAA0319L, HARBI1, ESAM, DESI1, ENSA, ELOVL1, ANKRD44, PCCB, LARP4, NISCH, PPP1R13B, C2CD3, BAP1, BORCS8-MEF2B, CLP1, BZW1, CSDE1, NEK4, PRKD3, MC1R, C1orf216, CYP19A1, NT5C2, NT5DC2, BRD8, MAPKAPK3, CHMP1A, CDC27, ETF1, ZDHHC12, CORO1A, WBP2NL, POLR3H, SREBF2, POLDIP3, HYI, CYB561D2, TWF2, ARHGAP27, JRK, FAM53C, RRP36, TMEM184A, WDR82, DGCR8, PSMA4, IQGAP1, POLR1C, MRPS30, HEATR5B, RILPL2, CDC20, ANKHD1, TOB2, IQCE, PBRM1, CKAP5, ARFGAP2, VSIG2, GNL3, CIAO2B, P2RX4, MRPS18A, ACO2, TCF25, MATR3, SPG7, ARMC6, CDK10, ADAMTSL4, SF3B1, PRMT1, NDUFA13, RFXANK, TRMT61A, NIF3L1, NSF, MRM2, ECSIT, C10orf95, MAN2A1, OGFOD2, BAG5, RILP, UFM1, PTP4A1, TUBB3, ATP5F1B, ATF4, GPR135, GLYCTK, PHF5A, IFRD2, SGSM2, EPN2, SNRNP35, TBC1D5, H3C13, SLC68A1, MANBA, SPATS2L, MPHOSPH9, WDR6, PPIL2, MOB4, ACP2, INO80E, VPS9D1, ATP13A1, RPS17, PTPRF, MFAP4

Column: 41467_2023_38140_MOESM5_ESM.xlsx-S22_f_m_overlap-A_TWAS-significant_genes_in_both_females_and_males_-_Bonferroni_corrected_p_0_05
Caption: see Supplementary Data 1 for details highlighted 107 placental genes (Fig. 2a; Supplementary Data **14**)  Supplementary Dataset 14-28
Genes (45): MANBA, SNX8, MSL2, NDUFS3, TBC1D5, ZNF408, FANCA, PCCB, KCTD13, PRKD3, INO80E, KANSL1, CDK10, TMEM184A, C2CD3, EIF5, RPS17, SF3B1, PBRM1, EPN2, ANKHD1, NSF, MARS1, CTNNA1, ADAMTSL4, XPNPEP3, ARL6IP4, ATP5F1B, GLYCTK, C1orf216, MAN2A1, KIAA0319L, MOB4, NT5DC2, TRMT61A, VSIG2, PPP1R13B, ESAM, CORO1A, ARHGAP27, SFMBT1, TCF25, CNNM2, NEK4, PRPF8

Column: 41467_2023_38140_MOESM5_ESM.xlsx-S22_f_m_overlap-Unnamed_1
Caption: see Supplementary Data 1 for details highlighted 107 placental genes (Fig. 2a; Supplementary Data **14**)  Supplementary Dataset 14-28
Genes (45): PRPF8, ARHGAP27, TBC1D5, MANBA, ARL6IP4, SNX8, FANCA, SF3B1, GLYCTK, KANSL1, PBRM1, ADAMTSL4, NDUFS3, VSIG2, NSF, CDK10, NT5DC2, TRMT61A, PPP1R13B, MOB4, C2CD3, MAN2A1, CORO1A, C1orf216, NEK4, INO80E, RPS17, ID1, CNNM2, EPN2, CTNNA1, ZNF408, PRKD3, TMEM184A, SFMBT1, KIAA0319L, ESAM, ANKHD1, XPNPEP3, MSL2, KCTD13, ATP5F1B, EIF5, TCF25, PCCB

Column: 41467_2023_38140_MOESM5_ESM.xlsx-S22_f_m_overlap-Unnamed_15
Caption: see Supplementary Data 1 for details highlighted 107 placental genes (Fig. 2a; Supplementary Data **14**)  Supplementary Dataset 14-28
Genes (342): SLC35E2B, RPL13, PPIL2, CD46, KANSL1, SLC2A1, PCCB, PIK3C2B, CCNYL1, ATP6V0D1, RBM5, SLC25A20, ACP2, GNL3, GALT, GOSR1, COA8, ACO2, NISCH, ACTR8, IGF2BP2, PRPF8, CLUH, SPIRE2, NEDD4, WBP1L, VSIG2, C12orf43, MSL2, ZMYM4, SCARB2, VPS45, LMAN2L, RGL3, PROCR, EARS2, SNX29, ANAPC7, CENPM, CDK10, TMBIM6, CYB5D2, TRA2A, CNOT12, TRMT61A, UBFD1, NMD3, PBRM1, KNTC1, KTN1, CNNM2, INTS11, SNRNP35, MANBA, P4HTM, SPATS2L, CRAT, SLC39A13, SENP2, H2AZ2, EIF3E, BAG5, USP38, UBE3D, ADAMTSL4, IRF3, PLCL2, ENSA, FLII, SNU13, PLA2G6, FANCA, FARSA, NMRAL1, MC1R, HSD11B2, SDHD, MARS1, FAM53C, GLB1L, SUGP1, TMEM184A, CCDC122, HSP90B1, RSRC2, PITPNM2, ELAC2, TNNC1, LUC7L2, NSF, PTPRF, SETDB1, NEK7, NRGN, RAB2A, VPS33A, NUDT2, ZDHHC12, ARHGAP27, KMT2E, CORO1A, PCBP2, NEK4, QARS1, MARK3, TOP3A, ARIH2, VPS29, DIABLO, PITPNA, ATP5MK, LARGE2, NUP88, UNC119B, EIF6, NUDCD3, RNF169, TBC1D5, CHMP3, CCNL1, UBE2D3, PCNX4, PHF3, DAZAP1, DOP1A, EDC4, IQGAP1, RPS17, TKT, MMP24, RNH1, EIF2AK2, MFAP3, NUTF2, HARS2, GNA12, EPN2, NUCB2, RPS13, TAOK1, TADA3, GNB1, C1orf216, KLHDC3, CXXC5, PDE8A, AP2A2, LSS, CTNNA1, PHETA2, KCTD10, SFXN2, MAN2A1, TCF25, MAN2A2, ATP2A2, MAN2C1, SRA1, RC3H1, SPG7, HSPE1, NDUFA13, DCTN2, SNUPN, PALS2, ARFGAP3, NDUFS4, GLDN, EIF5, NUP50, PTPA, PEX19, SPIDR, SLC35A4, GOLGA2, SLC68A1, ESAM, ETF1, CTDSPL, LAMB2, APEH, LARP4, GRAMD1B, ZNF101, HPD, MOB4, MED8, UFM1, OSCP1, NAGA, UBE3B, NAPRT, CSNK1G2, TBL1XR1, PLXNB1, ERGIC3, C2CD3, AGO4, SF3B1, GLE1, FRMPD1, TMCO6, PTP4A1, TTC12, HEATR5B, HIRIP3, CYB561D2, OGA, UQCC5, AKAP10, PDCD10, PIP4K2C, BRD8, PDPK1, WWP2, CNIH4, GFUS, KLC1, POLDIP3, CKAP5, NCKIPSD, PACSIN2, SLC43A2, ZNF268, ATG13, DNAJA3, PRKD3, PPME1, TMEM120B, DPEP2, SLC26A6, NUMA1, RSL1D1, CCDC159, ZNF451, EIF4E2, PRKCZ, DNPEP, CSDE1, HARS1, PIP5K1A, TRIP12, C9orf85, PRMT7, SLX1A, NDUFS3, PNPLA8, NT5C2, CUL2, SFR1, SFMBT1, CYP19A1, CUL3, CEBPZ, RNF185, LIMK2, PTK7, EIF3B, MAPK3, FBRSL1, POLG, COX6A1, GPX4, UCP3, DENR, SULT1A3, SEPTIN3, DCAF12, XRRA1, THAP5, DIP2B, KIAA0040, INO80E, USP19, SPTAN1, POLR1E, EFNA5, ANKRD11, CLDN7, MRPS21, PRKAB1, LGSN, NME6, ASF1A, TARS2, ORC2, SGSM2, KIAA0319L, ZNF408, SHISA5, DAG1, UBN2, ARL6IP4, MTMR11, GULP1, RANGAP1, IP6K1, ZW10, ENDOG, MMAB, GIGYF2, ANKHD1, CHID1, SGK1, FBXO34, SPPL3, PSMG1, IFRD2, E2F4, PLEC, RPS6KA5, TMEM115, IPO13, PPP2R3A, DAP3, REV3L, RAB13, XPNPEP3, WDR6, NSUN2, EXOC4, GLYCTK, ZFAT, RECQL4, ZER1, SNX8, CREB3L4, LTAP1, ATP5F1B, PPP1R13B, CENPL, CASP2, NT5DC2, IP6K2, DHX37, DMXL2, FES, PLEKHJ1, TMTC1, SERPINF1, MRPL20, OCIAD1

Column: 41467_2023_38140_MOESM5_ESM.xlsx-S22_f_m_overlap-Unnamed_16
Caption: see Supplementary Data 1 for details highlighted 107 placental genes (Fig. 2a; Supplementary Data **14**)  Supplementary Dataset 14-28
Genes (339): CUL3, PITPNM2, TKT, COX6A1, MMAB, INTS11, CRAT, LMAN2L, NCKIPSD, CHID1, NDUFA13, TMEM184A, SLX1A, NUCB2, USP19, PLA2G6, SFMBT1, CDK10, PACSIN2, ATP5MK, RAB2A, CYB561D2, GOSR1, GLE1, KTN1, SPATS2L, RPS13, SENP2, CEBPZ, CASP2, ENSA, TARS2, VPS33A, MRPL20, ELAC2, EIF4E2, E2F4, GNL3, EFNA5, ARIH2, TMTC1, PITPNA, FBXO34, LGSN, SFR1, HIRIP3, CXXC5, PRKCZ, CCDC159, PRMT7, CSNK1G2, UNC119B, KANSL1, NDUFS3, HPD, PPP2R3A, SETDB1, RPS17, CENPM, PLCL2, ZW10, ZER1, EIF5, NUDCD3, NT5C2, HSPE1, NRGN, MSL2, IFRD2, ZFAT, PBRM1, RSRC2, SNU13, KMT2E, NUDT2, RGL3, WWP2, COA8, ACTR8, PLEC, NEK7, SLC39A13, FANCA, CSDE1, DIABLO, CTNNA1, AKAP10, THAP5, POLDIP3, CORO1A, SLC35E2B, PLXNB1, SRA1, PCBP2, CHMP3, HARS2, PIK3C2B, CTDSPL, ZNF268, HSP90B1, EIF3B, ATP5F1B, ETF1, FAM53C, SGSM2, CYP19A1, FRMPD1, PIP5K1A, NMRAL1, EPN2, PRPF8, NEDD4, OCIAD1, PDPK1, SHISA5, NT5DC2, DOP1A, TRIP12, CNNM2, PDE8A, MFAP3, OSCP1, ANKHD1, UBFD1, MOB4, UBE2D3, BAG5, CCNYL1, SFXN2, TRA2A, PNPLA8, UQCC5, PCNX4, RAB13, LARGE2, DAP3, MC1R, GIGYF2, NMD3, TMBIM6, GLDN, PSMG1, PTPA, KLC1, ESAM, DMXL2, PPP1R13B, RPL13, OGA, VPS45, XPNPEP3, INO80E, TCF25, XRRA1, CKAP5, MTMR11, GFUS, NAPRT, EXOC4, NDUFS4, RNF185, LAMB2, SF3B1, GRAMD1B, UCP3, GLYCTK, SLC2A1, SULT1A3, PROCR, SLC35A4, UBE3B, RC3H1, SPTAN1, PHETA2, GNA12, IP6K1, NISCH, GULP1, SNX29, ZMYM4, IGF2BP2, RECQL4, C12orf43, IPO13, DAG1, ID1, SLC68A1, SCARB2, PRKD3, SDHD, RSL1D1, WBP1L, MAN2A2, TBC1D5, TMEM115, APEH, AGO4, RANGAP1, GALT, PPME1, NEK4, UBE3D, NUTF2, CD46, KCTD10, HEATR5B, NSF, DNPEP, TMCO6, ATG13, IRF3, PTK7, ORC2, DHX37, P4HTM, UFM1, PTP4A1, DENR, PHF3, EIF6, FES, TOP3A, MMP24, SNUPN, RPS6KA5, KNTC1, TNNC1, POLG, EIF3E, ASF1A, CUL2, PRKAB1, UBN2, RBM5, DCTN2, CLUH, GOLGA2, KLHDC3, CNIH4, MRPS21, PLEKHJ1, VPS29, FBRSL1, CCNL1, IP6K2, REV3L, NUP88, ATP6V0D1, ACO2, IQGAP1, NUMA1, DAZAP1, FLII, VSIG2, EIF2AK2, MARK3, SNRNP35, DPEP2, CLDN7, PPIL2, LSS, SPG7, POLR1E, SLC43A2, PDCD10, LARP4, DIP2B, PEX19, ZNF408, NUP50, ZDHHC12, C1orf216, NSUN2, SNX8, HSD11B2, GPX4, LIMK2, ARL6IP4, CYB5D2, CENPL, ACP2, SLC25A20, SGK1, ARHGAP27, LTAP1, TBL1XR1, RNH1, EDC4, TAOK1, NME6, KIAA0040, CREB3L4, AP2A2, RNF169, ERGIC3, BRD8, SUGP1, TRMT61A, DNAJA3, ATP2A2, H2AZ2, ZNF451, SPIRE2, TMEM120B, C9orf85, KIAA0319L, TTC12, SPPL3, MAN2C1, ENDOG, SERPINF1, ADAMTSL4, PCCB, CCDC122, CNOT12, PTPRF, C2CD3, ANAPC7, LUC7L2, MANBA, WDR6, NAGA, ARFGAP3, ZNF101, ANKRD11, GLB1L, MAN2A1, GNB1, USP38, MED8, HARS1, EARS2, DCAF12, MAPK3, SLC26A6, SPIDR, FARSA, PIP4K2C, TADA3

Column: 41467_2023_38140_MOESM9_ESM.xlsx-2_GRCP_GLCP-Gene
Caption: Supplementary Dataset 57
Genes (252): DNAJA3, RAD54L2, ATG13, WBP2NL, RFTN2, TPM3, XRCC6, CREB3L4, SGSM2, ANKRD44, ZMYM4, TWF2, LTAP1, PRDM4, RPEL1, DGCR8, MSI2, MAPK3, GNL3, ARPC3, MARK3, VPS9D1, USP38, MFAP4, NT5DC2, LUC7L2, ESAM, ENSA, TMBIM6, EIF2B1, RPL3, MGRN1, TSR1, EMB, TMTC1, PLCL2, EFL1, SLC25A3, XPNPEP3, IQGAP1, NT5C2, WDR82, ADAMTSL4, CIAO2B, SRF, RPL29, MSL2, NAGA, DESI1, UQCC5, BAP1, PSMA4, CENPL, MVP, PHF5A, TNNC1, PHETA2, DPH1, PGM3, GLYCTK, ATP5MK, PTP4A1, ECSIT, UFSP1, GATAD2A, CD47, PLA2G15, STAG1, RABGAP1L, SPG7, VPS45, PCCB, PPP2R3A, MPHOSPH9, REV3L, CHMP1A, RFXANK, BAG5, PPIL2, GID4, SNX8, NEK4, MFAP3, NCK1, POLR1C, NDUFA6, IK, SLC27A3, CTNNA1, PPP2R5D, TCF25, YPEL3, PALS2, SPPL3, PARP8, LHFPL6, ARL6IP4, ATP13A1, ELOVL1, SLC39A13, NISCH, RAB13, MAD1L1, WBP1L, SNU13, HIRIP3, CTDSPL, PTK7, MRM2, VPS29, L3MBTL2, KIAA0319L, P2RX4, CCDC159, CEBPZ, RSRC2, RNF111, ANAPC7, NDUFA13, ANKRD11, MRPS30, TRMT61A, CRK, MSANTD2, CTNND1, RPS17, MATR3, EPM2AIP1, TNRC6B, NR1H3, TFAP2E, SF3B1, SRA1, IFRD2, INTS1, OGFOD2, GLTP, SERPINF1, RC3H1, ZFYVE21, PGAP1, NRGN, ATP2A2, DDX28, EPN2, CSDE1, ZNF408, CKAP5, LARP4, SLC43A2, FXR1, TARS2, SPI1, CNOT1, SLTM, TMEM205, LARGE2, PTPRF, PBRM1, SUGP1, HARBI1, GPR135, GPATCH11, ALAS1, C1orf216, CENPM, HARS2, SLC16A4, SREBF2, CRTC2, TMEM219, IQCE, MNT, CIB2, ZDHHC12, COA8, HINT2, TAC3, VSIG2, NDUFA2, KDM4A, SFMBT1, TBC1D5, CD14, PRKD3, OR8D2, PMM1, NUDT1, ARHGAP1, CNNM2, LY6D, INO80E, WDR6, EIF5, BAZ2A, KLC1, LARP1, GAB1, PHF7, CCDC62, TMCO6, ACP2, HEATR5B, PPP4C, DGKZ, RNF38, RFT1, SLC35A4, MAU2, RPL13, MED19, WDR55, HSPE1, TKT, GALNT10, MC1R, ARFGAP2, CDK10, ACO2, SEMA3B, CORO1A, NDUFS3, MAPKAPK3, TRIM8, NAA80, RILP, STAB1, ATF5, HYI, CDC20, TNFAIP2, SEMA3F, S100A16, JTB, RILPL2, POLR3H, TEF, FANCA, DIABLO, TUBB3, EIF3B, THAP3, TOB2, ATP5F1B, SPIRE2, CYB561D2, SNRNP35, CCDC134, SRPK2, BBX, ACY1, JRK

Column: 41467_2023_38140_MOESM6_ESM.xlsx-S32_TWASfb_unique-Unnamed_1; 41467_2023_38140_MOESM6_ESM.xlsx-S32_TWASfb_unique-Unnamed_22
Caption: 166 fetal brains (67 females) for the gene-level and the transcript-level data. Supplementary Data **29**  Supplementary Dataset 29-43
Genes (277): FANCA, PRC1, APTX, TSR1, CD46, ASPHD1, PCDHGA1, DPH2, ACY1, CKAP5, ARL17B, SFXN2, AGO3, CNTN4, MAPK3, TTC14, ALAS1, UBE2L6, WDHD1, BAG5, ARL17A, TCTN1, KANSL1, CSTPP1, MVP, SLC68A1, APBB3, PCDHA2, MARK3, NEK4, LUC7L2, LRRFIP2, RFT1, TPM3, XRCC3, KLC1, PFDN1, VRK3, NISCH, GAB1, VPS9D1, ARHGAP1, PCDHA13, HYI, MCM9, NMB, TBC1D5, ADPRS, SZT2, YTHDF3, DNAJA3, MOB4, PHF7, NDUFB2, MTRFR, WDR82, TCHP, BRD8, ATP6V0B, BORCS7, MPHOSPH9, ACP2, UFM1, SNRNP35, SLC9C2, PARP3, LRRC37A, NOL3, ZNF835, SPATS2L, AIG1, GTF2H3, VPS37B, CYB561D2, MINDY2, PURA, QPRT, YPEL4, RPL13, MLH1, PCDHA7, GOLGA6L4, ARL14EP, PRPF8, B9D1, CYP2D7, SLCO4C1, HARBI1, SHMT2, HARS1, INA, METTL15, ANKRD11, STIMATE, XRCC6, PPM1M, TLCD3B, MAN2A2, ID1, CIB2, DARS2, CLIP1, ASTN1, FAM120AOS, GSDME, OGFOD2, TJAP1, MCL1, KMT2E, CDK2AP1, SPATA33, FES, MSANTD2, C3orf18, MAN2A1, HSPE1, AP3B2, DNPH1, NMRAL1, NAGA, SMDT1, ACSBG1, ZMYM4, TVP23B, ARFGAP2, SEMA3G, JKAMP, MADD, RPS10-NUDT3, MANBA, HARS2, FAR2, SF3B1, PSMA4, CACNA2D2, PCDHB3, FTCDNL1, STING1, PCDHA4, RAB3C, WBP1L, PES1, CDC42BPB, HSPD1, UNC45A, REV3L, GLYCTK, SNU13, TSNARE1, RFTN2, CCDC92, ABCB9, TOM1L2, ZFYVE21, CCDC24, PCDHA6, FAM216A, PPP1R13B, KIF20A, NSF, GPR52, RAB5A, CCDC90B, ST3GAL3, COA8, CELF1, SLC9B1, CEBPZ, KIF22, NDRG4, TRAPPC3, YPEL3, ANKRD44, PRPF40B, UQCC5, MAPT, CKB, CAMKV, ARL6IP4, FURIN, SIAE, PTOV1, ANKHD1, MAIP1, UBE2D2, SPA17, NT5DC2, LPAR2, MFAP3, CREB3L4, TUBB3, KIF5A, BOLA2B, MED25, WDR73, CORO1A, PCDHA3, MANF, ABHD14B, EIF4E2, EIF5, WBP2NL, PCDHAC2, INO80E, DNAH10, GLT8D1, NCAM1, DNAJC11, PITPNM2, ITIH4, NDUFAF7, VPS33B, XPO5, KNTC1, TWF2, TYW5, TARS2, NOL9, SFMBT1, HVCN1, CNOT1, HAX1, PPIL3, PHF3, SLX1A, SPIRE2, ZNF583, FYRD1, THAP3, DBF4, ELAC2, INPP5K, CNNM2, CTNNA1, NT5C2, LRRC37A2, TEKT2, PCDHB2, CCDC134, GNL3, STAB1, KLHL20, PSMB2, SEC11A, DESI1, HSPA9, RRP9, MATR3, CDIP1, TMCO6, SRA1, CYP2D6, MAPK7, PGAP1, DCTN2, KDM4A, PNKP, MTCH2, GPM6A, PRKD3, WDR55, SATB2, CHMP1A, KMT5A, PRMT7, SKIC8, BAALC, CROT, PCDHAC1, IFT57, RERE, SIL1, SEPTIN3, R3HDM2, MRM2, ATP8B2, RALGAPB

Column: 41467_2023_38140_MOESM6_ESM.xlsx-S32_TWASfb_unique-Unnamed_2; 41467_2023_38140_MOESM6_ESM.xlsx-S32_TWASfb_unique-Unnamed_23
Caption: 166 fetal brains (67 females) for the gene-level and the transcript-level data. Supplementary Data **29**  Supplementary Dataset 29-43
Genes (276): ALAS1, GPR52, GTF2H3, GOLGA6L4, TMCO6, IFT57, CYB561D2, STAB1, CEBPZ, RAB3C, HSPD1, SKIC8, GNL3, CROT, TWF2, ARL14EP, XPO5, GAB1, KMT2E, MANF, ANKRD44, DNPH1, YPEL3, PCDHB3, PPP1R13B, ANKRD11, C3orf18, CSTPP1, CDK2AP1, NT5C2, MAN2A2, TLCD3B, CDIP1, WBP2NL, DESI1, MSANTD2, THAP3, PCDHA7, BRD8, SFXN2, PPIL3, APTX, KLHL20, GLT8D1, INA, SPA17, RERE, APBB3, KMT5A, CDC42BPB, PTOV1, SIL1, PCDHA4, ST3GAL3, SMDT1, TCHP, ARL17B, MATR3, SLX1A, UBE2L6, MCM9, BORCS7, ARHGAP1, SPIRE2, MTCH2, YTHDF3, HYI, TJAP1, ATP6V0B, PPM1M, AGO3, LOC128092249, ACSBG1, SNU13, PCDHA3, NOL9, MFAP3, MAIP1, PHF3, RRP9, LRRC37A, PCDHAC2, PRMT7, HVCN1, SRA1, NISCH, XRCC6, PSMB2, FANCA, RFTN2, SNRNP35, RALGAPB, KANSL1, HSPE1, MADD, SHMT2, CKAP5, MCL1, DNAH10, OGFOD2, VPS37B, YPEL4, TARS2, CORO1A, B9D1, NT5DC2, TOM1L2, VPS9D1, ELAC2, GPM6A, PCDHGA1, KIF22, SEMA3G, PARP3, NEK4, DNAJC11, NSF, MAPK3, DCTN2, TVP23B, METTL15, ABCB9, COA8, DPH2, LPAR2, FAM120AOS, KIF20A, SPATA33, NCAM1, SLC9C2, PES1, MINDY2, EIF5, KLC1, PRPF8, FAM216A, PCDHA6, UQCC5, PFDN1, DARS2, SPATS2L, GLYCTK, BOLA2B, TBC1D5, ZFYVE21, UNC45A, RPL13, FURIN, CHMP1A, SLCO4C1, CNOT1, MAPT, ACP2, ARL6IP4, HARS2, PRKD3, UFM1, PHF7, SZT2, WDHD1, CCDC92, HAX1, DBF4, CTNNA1, KNTC1, FAR2, MAPK7, NOL3, MOB4, SATB2, LRRC37A2, HARS1, TUBB3, MLH1, CLIP1, TEKT2, HSPA9, FTCDNL1, WDR82, KIF5A, XRCC3, PCDHAC1, BAG5, GSDME, TCTN1, MANBA, DNAJA3, LRRFIP2, CYP2D6, MAN2A1, R3HDM2, CIB2, SIAE, INPP5K, MED25, SFMBT1, FYRD1, TSNARE1, NMB, CACNA2D2, EIF4E2, ACY1, LUC7L2, REV3L, UBE2D2, PCDHB2, CKB, NMRAL1, TSR1, MTRFR, QPRT, CAMKV, MRM2, TYW5, KDM4A, WBP1L, PRC1, ABHD14B, SEPTIN3, NAGA, WDR73, PSMA4, CNNM2, INO80E, RAB5A, RFT1, ZNF835, TPM3, CCDC134, PCDHA13, PRPF40B, RPS10-NUDT3, CELF1, AIG1, ATP8B2, SEC11A, CD46, AP3B2, PURA, FES, ASTN1, ARFGAP2, VPS33B, ARL17A, PITPNM2, TTC14, PCDHA2, NDUFB2, ITIH4, SLC9B1, ANKHD1, MVP, HARBI1, MARK3, CCDC90B, WDR55, ZNF583, NDUFAF7, PNKP, SLC68A1, VRK3, CCDC24, CNTN4, SF3B1, PGAP1, JKAMP, BAALC, MPHOSPH9, ASPHD1, ZMYM4, CREB3L4, STING1, ADPRS, STIMATE, TRAPPC3, NDRG4

Column: 41467_2023_38140_MOESM6_ESM.xlsx-S35_TWASfb_unique_female-ID
Caption: 166 fetal brains (67 females) for the gene-level and the transcript-level data. Supplementary Data **29**  Supplementary Dataset 29-43
Genes (263): AP3B2, ADAM10, GOLGA8A, PSMC3, CREB3L1, CTNNA1, ACY1, DRC3, SLC12A4, TYW5, PCDHA13, FXR1, CTNND1, SSRP1, C2orf69, NMB, PLCL2, RINT1, ABHD14A, GNL3, CCDC15, ACTR5, OGFOD2, PCDHB5, PSMG3, TMEM219, ANKHD1-EIF4EBP3, MRM2, KIAA0319L, DCBLD1, PTPN14, MANBA, XRCC6, SNX8, TIMM10, ABCB9, STIMATE-MUSTN1, WDR82, BAP1, NCAN, DNAJC11, PHF3, PTP4A1, TCTN1, HSPA9, MVP, ZNF653, ALDH3A2, TSNARE1, GTPBP2, SFXN2, ARHGAP1, RSPH9, ICMT, PPP1R13B, SPIRE2, SREBF2, VPS29, PCDHA6, ALAS1, ELOF1, PARD6A, PSKH1, PHF21A, CDC20, IP6K1, TJP2, PCDHA12, COA8, STRADA, BRD8, GLT8D1, PCDHAC2, TBC1D5, PLCL1, MAIP1, NT5C2, CUEDC2, SKIC8, CIART, YTHDF3, MORF4L1, JRK, ANKRD44, PCDHA8, DGKZ, ARL6IP4, KMT2E, TICAM2, VPS9D1, DMXL2, KLC1, ARL17B, CTDSPL, TBC1D10B, ANKHD1, SLC39A13, MED19, RC3H1, FURIN, EIF4E2, IQGAP1, CCDC24, CORO1A, PEX11A, ARL17A, GTF2H3, APBB3, TMX2, SEMA3G, SNAP91, DCTN5, BAZ2A, ITIH4, MIEF1, STIMATE, SATB2, KCTD13, CSTPP1, PSD, MGRN1, MAU2, ASPHD1, LRRC37A, TBC1D15, RCCD1, HMOX2, SZT2, SF3B1, YPEL4, CDC42BPB, AGO1, MED25, ARL14EP, MTRFR, GNB2, UNC45A, PCDHA2, SLCO4C1, SRPK2, PRRT2, PSMB2, NAGA, ARRB2, CD46, RPS27, PCDHB2, DCP1A, FTCDNL1, NDRG4, RALGPS2, KANSL1, PCDHA7, HARS2, DARS2, UQCC5, HSPD1, CLK1, PBRM1, WBP1L, CNNM2, NOL9, STAB1, ARL3, IK, WBP2NL, MEI1, AMBRA1, PCNX4, NOL3, RPL3, ATP6V0B, ANKS1B, FAM120AOS, PCNX1, CKB, BRAT1, PSMA4, RBX1, ACO2, YJEFN3, RTN4RL2, PITPNM2, HIRIP3, VRK3, FUZ, PSMD4, NCAM1, BOLA2B, JKAMP, PHF7, SBNO1, CCDC92, MLH1, EIF3B, DUSP7, CCDC134, MARK3, LPAR2, GRM2, ELAC2, NT5DC2, PTOV1, ACP2, PCDHA3, CENPL, NDUFAF7, KLHL21, SFMBT1, IFT81, HIP1R, NEK4, TEKT2, PPM1M, RELL2, SMDT1, BTG1, TMCO6, ATG13, HMGA1, ZNF835, POLH, SLC68A1, ADAMTS7, ARMH3, SPATA33, MPHOSPH9, PCDHAC1, INO80E, CDK2AP1, TLCD3B, HSPE1, HOMER3, B4GALNT1, SRA1, GSDME, ANKRD11, RPL13, MSANTD2, MAPT, WDR55, LRRC37A2, FANCA, HVCN1, SLC9C2, NISCH, AGFG2, RABGAP1L, PCBP4, KNTC1, SEZ6L2, FOXN2, PCDHB4, MADD, TCTA, CDIP1, EPHB4, ZFYVE21, SELENOH, UBE3D, ATG16L1, NSF, SPATS2L

Column: 41467_2023_38140_MOESM6_ESM.xlsx-S38_TWASfb_unique_male-ID
Caption: 166 fetal brains (67 females) for the gene-level and the transcript-level data. Supplementary Data **29**  Supplementary Dataset 29-43
Genes (236): H2AC18, PLCL1, PRC1, WDR82, FXR1, UBE2D3, CNOT1, KMT2E, MAPK7, GOPC, IFT81, UNC45A, ELAC2, ABCB9, CYP46A1, TRIM8, MZB1, TSNAXIP1, NSF, DNAJC6, DRC4, CDC23, NEK4, INA, ITIH4, TCTN1, CLIP1, PCDHA6, QPRT, DGKZ, SOCS4, NPRL2, RANGAP1, CACNA2D2, TWF2, NMB, PHF5A, RABGAP1L, PARK7, NMRAL1, MAD1L1, TARS2, SLC9B1, KLHDC8A, GOSR1, CCDC92, PSMB2, ZNF768, SF3B1, AGO1, APTX, HSPD1, PAIP2, MAPT, NISCH, WDR73, NT5DC2, SUGP2, AKAP10, UBN2, PBRM1, ARL17B, SMDT1, ELOVL1, MKS1, OGFOD2, ADGRB1, DNAH7, DNAJA4, ALAS1, MORF4L1, SLC68A1, PCDHA2, COA8, TYW5, ATP5MJ, DNAH10, SPCS1, TKT, BAP1, GRM2, MSANTD2, TTC14, PSMG3, SP4, INTS1, CSDC2, KIF22, SUFU, FANCA, ZNF688, YPEL3, CREB3L4, ARL6IP4, AMBRA1, GMPPB, TVP23B, VPS33A, RBM5, ALDOA, KANSL1, MAZ, ST3GAL3, RINT1, CTNNA1, MST1R, EIF5, TSNARE1, EIF4B, HSPE1, WBP2NL, PCDHA13, DNAJC18, SNX3, RERE, PPIL2, GIGYF2, WDR17, LRRC37A2, KLHL21, STAB1, NDUFAF7, UQCC5, ATPAF2, NAGA, APEH, CDC42BPB, MVP, PGAP1, CRHR1, DEF8, MRM2, RBFOX1, FAR2, PLEKHO1, STIMATE, SATB2, GDPD3, SHISA5, PCDHGA1, SPIRE2, RILPL1, PHF7, ACTR1A, NADK, MTCH2, NAE1, FYRD1, ERBB4, PCDHAC2, DIS3L2, IK, PPM1M, CLK1, SLC22A13, CCNK, SLC9C2, RBM6, CDIP1, CCDC90B, SHMT2, GLT8D1, ACSF3, YPEL4, ORC5, BTBD1, ZNF276, FAM120AOS, TBC1D5, ICA1, ZFYVE21, YTHDF3, GLYCTK, IPO13, CCDC85C, DNAJA3, TCHP, PCBP4, AADAT, MARK3, NPIPB12, CROT, PRKD3, TUBB3, FAM221A, SPA17, ZBTB37, SFXN2, VPS29, MMP16, SULT1A3, ZNF771, SLCO4C1, KLC1, NFKB1, GOLGA6L4, PCCB, INO80E, HSPA9, PCDHB2, NPIPB13, PSMA4, DDX55, GNL3, PPP1R13B, WBP1L, MPHOSPH9, TRAPPC3, SFMBT1, ZNF835, ABHD14B, CSTPP1, ZNF79, EIF3B, SLC35G2, PARP8, PITPNM2, CYP2D6, DOCK3, CKB, WDR55, MTMR11, MTRFR, MOB4, MAU2, DARS2, TIMM10, HYI, NT5C2, SNAP91, SPG7, PFDN1, LRRC37A, LIMA1, CNNM2, PCDH17

Column: 41467_2023_38140_MOESM6_ESM.xlsx-S39TWASfb_all-Unnamed_2; 41467_2023_38140_MOESM6_ESM.xlsx-S39TWASfb_all-Unnamed_31
Caption: 166 fetal brains (67 females) for the gene-level and the transcript-level data. Supplementary Data **29**  Supplementary Dataset 29-43
Genes (494): UBE2D2, MIEF1, DARS2, DPH2, PCDHB4, HIP1R, NT5C2, NSF, ID1, ST3GAL3, MAPK3, PHF7, DNAJC6, YPEL4, BAP1, PPM1M, CNTN4, BAG5, NPRL2, SHISA5, TWF2, STRADA, ADAM10, GSDME, GLT8D1, VPS33A, LUC7L2, SLC39A13, SKIC8, POLH, PCDHA4, GOLGA6L4, MAPK7, KMT5A, FURIN, DGKZ, GNL3, WDR55, PCDHAC2, CYB561D2, PCDHA2, DDX55, RPS10-NUDT3, HSPA9, RABGAP1L, NDUFAF7, PSMD4, INTS1, STAB1, ADPRS, MAN2A2, PRRT2, IFT57, PHF21A, PSMC3, PPIL3, CKB, WBP2NL, EIF5, CDC23, CIART, EPHB4, RINT1, TOM1L2, SNAP91, CORO1A, TKT, ANKS1B, ZNF276, MTMR11, BTG1, ALDOA, UBN2, IP6K1, SLC12A4, MRM2, ADAMTS7, DNPH1, B9D1, DEF8, STIMATE, SLX1A, TLCD3B, SELENOH, SREBF2, SATB2, MLH1, RALGAPB, CDK2AP1, PCDH17, NAE1, CLIP1, ARL17A, SEMA3G, SLC35G2, DNAH7, CDC20, ZNF583, RC3H1, TJAP1, CCDC15, ZNF79, DNAJA4, CSTPP1, METTL15, PRPF8, NISCH, PPIL2, C3orf18, RAB5A, YJEFN3, ARRB2, SEC11A, GOSR1, RAB3C, CNNM2, DUSP7, PSMB2, WDHD1, SOCS4, LPAR2, PTPN14, PCDHA3, PHF3, PNKP, WBP1L, KLHDC8A, JKAMP, UQCC5, ACSBG1, NOL9, DBF4, ASTN1, PCDHA13, PCDHB2, PBRM1, CTNNA1, IQGAP1, PCDHB5, GOLGA8A, ADGRB1, MAIP1, ICMT, HYI, NAGA, TMX2, ACTR1A, APEH, RPL3, CHMP1A, PCDHB3, NMRAL1, WDR17, SPATA33, KMT2E, ATG13, AGO1, CYP2D6, DMXL2, BRAT1, TYW5, SFMBT1, TEKT2, ZNF771, CKAP5, SLC22A13, MSANTD2, RFT1, CIB2, ARL14EP, LRRC37A2, GNB2, DNAJA3, NOL3, CCDC85C, PTP4A1, ELOVL1, APTX, DOCK3, TBC1D5, ABHD14A, COA8, UFM1, INA, LRRC37A, TARS2, MAZ, GPM6A, BAZ2A, AIG1, ACTR5, DRC3, GAB1, KIF20A, KCTD13, STIMATE-MUSTN1, NCAM1, TIMM10, SUGP2, RALGPS2, ATP8B2, SP4, MORF4L1, FTCDNL1, RPS27, DCTN5, PARD6A, DCBLD1, RBX1, PCBP4, PRPF40B, VRK3, VPS29, ZNF653, DCTN2, GLYCTK, CROT, MARK3, MCM9, PGAP1, CCDC92, UBE3D, CCDC134, H2AC18, NEK4, UBE2L6, CTNND1, SPG7, YPEL3, MAPT, IK, INO80E, AADAT, AMBRA1, ACY1, TSR1, BAALC, CUEDC2, RPL13, SF3B1, SMDT1, HMOX2, CELF1, HSPD1, TCTN1, ALDH3A2, YTHDF3, RTN4RL2, LIMA1, GTPBP2, PCCB, TSNARE1, CDIP1, BORCS7, MVP, SNX8, PCDHA12, PCDHAC1, JRK, KLC1, ELAC2, CYP2D7, TJP2, MFAP3, UBE2D3, KDM4A, IPO13, RELL2, HMGA1, AP3B2, PSMG3, CD46, GIGYF2, VPS9D1, ARL6IP4, HAX1, PLCL2, STING1, ORC5, TBC1D10B, ARL3, SLC9C2, ZNF835, FAR2, CENPL, KIF22, NDUFB2, MED25, SNX3, PTOV1, PCNX1, DNAJC11, SIAE, PURA, IFT81, MST1R, MTRFR, SUFU, AKAP10, ABCB9, RFTN2, TUBB3, ACP2, MOB4, TRAPPC3, SNRNP35, FUZ, TTC14, DNAH10, PCDHA7, KIF5A, XPO5, SULT1A3, APBB3, KLHL21, PARP3, CDC42BPB, TSNAXIP1, KNTC1, FAM216A, SLC9B1, AGO3, UNC45A, MEI1, SPATS2L, CACNA2D2, R3HDM2, SLC68A1, SEZ6L2, MZB1, GRM2, HSPE1, FOXN2, B4GALNT1, ASPHD1, GMPPB, PPP1R13B, MTCH2, INPP5K, GOPC, HARS2, TPM3, MED19, FANCA, BTBD1, FYRD1, GTF2H3, DRC4, TBC1D15, NMB, PFDN1, CAMKV, ACSF3, CSDC2, PRKD3, SRPK2, EIF4B, MGRN1, NDRG4, ZMYM4, VPS33B, PSD, DESI1, ZNF688, FAM221A, NADK, PCNX4, ATPAF2, VPS37B, CTDSPL, CYP46A1, SEPTIN3, MAD1L1, KLHL20, RBM6, MKS1, WDR73, ATP5MJ, AGFG2, PCDHA8, WDR82, ABHD14B, MADD, XRCC6, SPA17, MCL1, TRIM8, PRMT7, PEX11A, RBM5, HARBI1, LRRFIP2, ZFYVE21, ZBTB37, CCDC24, EIF3B, PCDHA6, HIRIP3, SNU13, SFXN2, ARL17B, ARFGAP2, RRP9, PHF5A, ARMH3, REV3L, ELOF1, SZT2, NFKB1, DNAJC18, DCP1A, CLK1, RBFOX1, SIL1, SPCS1, ANKHD1-EIF4EBP3, PLEKHO1, MPHOSPH9, NCAN, PSKH1, CCDC90B, CREB3L4, ARHGAP1, FES, HVCN1, ANKRD44, EIF4E2, ITIH4, TVP23B, CREB3L1, PES1, ANKHD1, SBNO1, OGFOD2, TCHP, ZNF768, SHMT2, RSPH9, FAM120AOS, ACO2, KANSL1, SSRP1, CNOT1, FXR1, GDPD3, MAN2A1, C2orf69, NT5DC2, CCNK, KIAA0319L, ATG16L1, TMCO6, GPR52, TICAM2, SPIRE2, ICA1, RANGAP1, MAU2, HOMER3, MINDY2, PLCL1, RERE, SRA1, TCTA, BRD8, NPIPB13, RILPL1, HARS1, XRCC3, RCCD1, NPIPB12, PITPNM2, ATP6V0B, SLCO4C1, MANBA, PAIP2, THAP3, MATR3, CRHR1, DIS3L2, BOLA2B, PARK7, PARP8, ERBB4, PSMA4, CEBPZ, ALAS1, MANF, QPRT, MMP16, PCDHGA1, PRC1, ANKRD11, TMEM219
